Paper: PMC10702069
Source: Rummagene, which extracts columns of genes from supplementary tables. Genes are given as human symbols even where the study used another organism, and not in the table's order.

Column: 11658_2023_Article_515.nxml--Name
Caption: U6, respectively, serving as internal reference genes. The primer sequences are provided in Table **1**  Primers for qRT-PCRMAPK1MAPK3RAF1MEK1RUNX2SOX9circRNA987circRNA517circRNA3634 divergent primercircRNA3634 convergent primerCOG3METTL3YTHDC1β-actin
Genes (9): RUNX2 MAPK1 COG3 MAPK3 SOX9 RAF1 METTL3 MAP2K1 YTHDC1
